Paper: PMC12855148
Source: Rummagene, which extracts columns of genes from supplementary tables. Genes are given as human symbols even where the study used another organism, and not in the table's order.

Column: fimmu-16-1636978.nxml-Table_1-Host_interactor
Genes (11): CX3CL1 DDX5 IRF3 ISG15 PIAS1 PLSCR1 RFX7 TNFSF10 UBE2I YBX1 ZC3HAV1
